Gene lists read by software from the paper's tables and supplementary files (Rummagene). Names were converted to human gene symbols, whatever the organism studied; row order is not kept.

Genes (9): TLR9, TLR5, TLR8, TLR7, TLR3, TLR2, TLR1, TLR6, TLR4
Column: OMCL2022-2501279.nxml--PRRs
Caption: of PRR comprises intracellular receptors, including RIG-1-like receptors (RLRs), AIM2-like receptors, and NLRs [44] (**Table 2**)  Classification and expression pattern of the gasdermin familyGSDMAGSDMBGSDMCGSDMDDFNA5DFNB59

Genes (19): NLRC4, NOD2, NLRP10, NLRP8, NLRC3, NLRP6, NLRP11, NLRP3, NLRP7, NLRP13, NLRP5, NLRC5, NLRP14, NLRP2, NLRP4, NLRX1, NLRP12, NLRP9, CIITA
Column: OMCL2022-2501279.nxml--Subfamily

Genes (6): GSDMD, GSDMC, GSDMB, GSDME, PJVK, GSDMA
Column: OMCL2022-2501279.nxml--Human_gene

Paper: PMC8817853
